Paper: PMC12181861
Gene lists read by software from the paper's tables and supplementary files (Rummagene). Names were converted to human gene symbols, whatever the organism studied; row order is not kept.

Column: 12964_2025_2304_MOESM3_ESM.docx-3-Unnamed_0
Genes (7): CCL2, CXCL10, CXCL5, CXCL8, IL10, IL1B, IL6
